Gene lists read by software from the paper's tables and supplementary files (Rummagene). Names were converted to human gene symbols, whatever the organism studied; row order is not kept.

Genes (18): BRAF, TERT, FLT1, MGMT, MKI67, IDH1, S100A1, EGFR, SMAD3, ATRX, SMARCB1, H3-3A, VIM, NES, OLIG2, TP53, GFAP, PIK3CA
Column: rsfs.2020.0072.nxml-Table_2-Unnamed_0; rsfs.2020.0072.nxml-Table_3-young_subgroup_10_29_years; rsfs.2020.0072.nxml-Table_4-adult_subgroup_30_59_years; rsfs.2020.0072.nxml-Table_5-elderly_subgroup_60_89_years
Caption: the driver genes clustered into three subgroups of patients according to their age (tables 3–**5**)  Summary of driver gene expression in GBM molecular subtypes in the 60–89 year subgroup with significant p-value. Data represent mean ± standard deviation for z-score in each gene. Statistical significance is represented by asterisksDNA repair and chromatin remodelling genesATRXBRAFH3F3AMGMTTERTcytoskeleton and cellular proliferation genesEGFRFLT1GFAPIDH1MKI67NESOLIG2PIK3CAS100A1SMAD3VIMtumour suppressor genesSMARCB1TP53

Paper: PMC8193468
